Paper: PMC3576282
Gene lists read by software from the paper's tables and supplementary files (Rummagene). Names were converted to human gene symbols, whatever the organism studied; row order is not kept.

Column: 1471-2164-14-56-S2.pdf-0-codon
Caption: the third position (NNAs, NNTs) behaved quite distinctly from NNCs and NNGs (Additional file **2**)  Additional file 2: Table S1The correlation between SCUB frequency and intron number  Click here for file
Genes (17): AGA, ATM, CAT, CGA, GAA, GCA, GCG, GGCT, GLS, GLYAT, GUCY2C, PCYT1A, QPCT, SERPINA1, TGM2, TSHZ1, UGT8
